Paper: PMC13621550
Source: Rummagene, which extracts columns of genes from supplementary tables. Genes are given as human symbols even where the study used another organism, and not in the table's order.

Column: v1.xml-Table_1-Gene_Symbol
Genes (23): ARPC4, BCL2L2, BMP7, CDC25B, DMKN, EFNA3, EMP2, ENDOD1, GGA2, HES4, HNRNPD, HPGD, MKI67, NUDT22, PCBP2, PFDN2, RPL17, SEPTIN9, SERBP1, STC2, TAGLN2, TFE3, TFG
